Paper: PMC11087264
Source: Rummagene, which extracts columns of genes from supplementary tables. Genes are given as human symbols even where the study used another organism, and not in the table's order.

Column: 41564_2024_1638_MOESM4_ESM.xlsx-Table1_Primers_for_IVT_control-Unnamed_1
Genes (8): F7 FLT3LG F9 F2 F3 F8 ATP5PF F5
